Paper: PMC11190463
Source: Rummagene, which extracts columns of genes from supplementary tables. Genes are given as human symbols even where the study used another organism, and not in the table's order.

Column: main.nxml-Table_1-Gene
Genes (80): ATF2, ATF4, BTK, CD14, CHUK, CREB1, CREB3, CREB3L4, ECSIT, IKBKB, IKBKE, IKBKG, IL1R1, IRAK1, IRAK2, IRAK3, IRAK4, IRF3, IRF7, IRF8, JUN, LBP, LY96, MAP2K3, MAP2K6, MAP2K7, MAP3K3, MAP3K7, MAPK10, MAPK11, MAPK12, MAPK13, MAPK14, MAPK8, MAPK9, MYD88, NFKB1, NFKB2, NFKBIA, NFKBIB, NFKBIE, PIK3C2A, PIK3C2B, PIK3C3, PIK3CA, PIK3CB, PIK3CD, PIK3R1, PIK3R2, PIK3R3, PIK3R4, PIK3R5, RAC1, REL, RELA, RELB, RIPK1, RIPK2, RIPK3, RNF216, SIGIRR, TAB1, TAB2, TANK, TBK1, TICAM1, TICAM2, TIRAP, TLR1, TLR10, TLR2, TLR3, TLR4, TLR5, TLR6, TLR7, TLR8, TLR9, TOLLIP, TRAF6

Column: mmc1.docx-1-Target_gene
Genes (35): ACTB, ATF2, ATF4, BTK, CD14, CHUK, CREB1, CREB3, CREB3L4, ECSIT, GAPDH, GUSB, HMBS, HPRT1, IKBKB, IKBKE, IKBKG, IL33R, IRAK1, IRAK2, IRAK3, IRAK4, IRF3, IRF7, IRF8, JUN, LBP, LY96, PGK1, PPIA, RPLP0, TBP, TFRC, UBC, YWHAZ

Column: mmc1.docx-1-Target_gene_1
Genes (37): MAPK14, MAPK8, MAPK9, MYD88, NFKB1, NFKB2, NFKBIA, NFKBIB, NFKBIE, PIK3C2A, PIK3C2B, PIK3C2G, PIK3C3, PIK3CA, PIK3CB, PIK3CD, PIK3R1, PIK3R2, PIK3R3, PIK3R4, PIK3R5, RAC1, REL, RELA, RELB, RIPK1, RIPK2, RIPK3, RNF216, SIGIRR, TANK, TBK1, TICAM1, TICAM2, TIRAP, TLR1, TLR10

Column: mmc1.docx-2-MAP2K3
Genes (9): MAP2K6, MAP2K7, MAP3K3, MAP3K7, MAPK10, MAPK12, MAPK13, TAB1, TAB2

Column: mmc1.docx-2-TLR2
Genes (10): TLR3, TLR4, TLR5, TLR6, TLR7, TLR8, TLR9, TOLLIP, TRAF6, UBE2N
